Paper: PMC4403312
Source: Rummagene, which extracts columns of genes from supplementary tables. Genes are given as human symbols even where the study used another organism, and not in the table's order.

Column: ncomms7793-s3.xlsx-Supplementary_Data_2-GeneList
Caption: Supplementary Data 2Meta-analysis of the 59 SNPs in the discovery (Exome_Asian Array stage and Exome_Fine Array stage) and replication stage
Genes (40): MYPN FLT3 SCRN1 CNOT6L SYNE2 LCE4A STING1 PAX4 MTHFD1 DCAF4 CD164L2 OCA2 CCDC178 PIGB WHRN BPTF ITPRID1 C17orf58 SPATA32 UPK1B FHIP1B NRG2 ERAP1 GPR20 MORC2 ZFYVE16 ACAD10 PAPLN ACER3 ZSWIM4 PTPN12 SEZ6L2 ARHGEF40 PCNX3 ACTR2 ALDH2 BRAP SLC27A3 HECTD4 AP5B1

Column: ncomms7793-s4.xlsx-Supplementary_Data_3-Genes_of_interest
Caption: Supplementary Data 3The functional annotations based on the ENCODE dataset for 26 newly identified SNPs
Genes (21): SYNE2 ITPRID1 ZFYVE16 IL33R IFNGR2 SON TMC6 ZNF683 NFKBIA ZNF143 MTHFR TNIP1 CASR AIM2 GART TARBP1 ZMIZ1 C1orf141 AP5B1 GPR160 NPPA
